Paper: PMC9485163
Gene lists read by software from the paper's tables and supplementary files (Rummagene). Names were converted to human gene symbols, whatever the organism studied; row order is not kept.

Column: 41419_2022_5189_MOESM10_ESM.docx-0-Primers
Caption: for mRNA, U6 as an internal control for miRNA were calculated by the standard **2**  Supplementary Table 2
Genes (12): METTL2A, NDUFA11, GAPDH, ALDH4A1, CEP170B, CLCN7, ARHGEF7, PITPNM3, BIRC5, GPRIN2, EXOSC6, KLLN
